Paper: PMC13677009 (part 4 of 4)
Gene lists read by software from the paper's tables and supplementary files (Rummagene). Names were converted to human gene symbols, whatever the organism studied; row order is not kept.

Column: develop-153-205552-TableS3.xlsx-Rfx6_LOF_NF33_upreg_n_1980-ORTHOLOG_HUMAN_SYMBOL
Genes (1491): A2ML1 AACS ABCB9 ABCC5 ABCG2 ABHD10 ABHD15 ABHD6 ABLIM3 ACACA ACAP3 ACHE ACP5 ACSS2 ACTA2 ACTC1 ACTN3 ADA2 ADAD2 ADAM11 ADAM28 ADAMTS10 ADAMTSL4 ADGRF1 ADHFE1 ADORA2A ADRB2 AEN AFAP1L2 AGMO AGR2 AGTPBP1 AGTRAP AHNAK AIFM3 AK1 AK7 AK8 AKAP14 ALDH3B1 ALPL AMELX AMOTL1 AMPD1 AMPH ANGPT4 ANGPTL7 ANKDD1A ANKDD1B ANKEF1 ANKRD12 ANKRD22 ANKRD35 ANKRD53 ANKRD65 ANO1 ANO2 ANO5 ANO6 ANO9 ANXA1 ANXA3 ANXA5 AOX1 AP1G2 APCDD1 AQP1 AREG ARG1 ARG2 ARHGAP17 ARHGAP28 ARHGAP40 ARHGAP8 ARHGAP9 ARHGEF19 ARHGEF37 ARHGEF38 ARHGEF4 ARK2C ARL11 ARMC3 ARMH1 ARMH4 ARPC5L ARRDC1 ARRDC3 ARRDC4 ARSI ARSJ ASB12 ASS1 ASZ1 ATF3 ATG9A ATL1 ATP12A ATP13A2 ATP13A4 ATP13A5 ATP2A1 ATP2A3 ATP2C2 ATP6AP1 ATP6V0A4 ATP6V0B ATP6V0C ATP6V0D2 ATP6V1B1 ATP6V1C2 ATP6V1D ATP6V1E1 ATP6V1G3 ATP8A1 ATP8B3 ATXN1 AVPI1 AZIN2 B3GNT3 B3GNT7 B4GALNT1 B4GALT3 BACE2 BAIAP2 BAIAP2L1 BAMBI BBOF1 BCAR3 BHLHA9 BHLHE40 BICDL2 BMAL1 BMP2 BMP4 BMP7 BMPR1B BMPR2 BNIPL BOK BPGM BPHL BTBD17 BTG1 C1orf21 C22orf15 C2orf80 C3orf52 C6orf118 C7orf57 CA12 CA14 CA2 CA7 CABCOCO1 CACNB1 CADM4 CALB1 CALCOCO1 CALHM2 CALHM4 CALHM5 CAMK1 CAMK2B CAMSAP3 CAPN1 CAPN12 CAPN13 CAPN2 CAPN5 CAPN8 CAPN9 CARHSP1 CASP3 CASQ1 CASQ2 CASS4 CAST CASTOR2 CATIP CAV1 CAV2 CAV3 CAVIN4 CBLB CBLC CBR1 CCDC134 CCDC148 CCDC169 CCDC170 CCDC172 CCDC181 CCDC24 CCDC25 CCDC28B CCDC3 CCDC30 CCDC33 CCDC39 CCDC57 CCDC63 CCDC68 CCDC78 CCDC81 CCDC92 CCL4 CCNG1 CCNY CD28 CD38 CD74 CD79A CD9 CD99L2 CDC25B CDC50B CDH1 CDH26 CDH3 CDK14 CDK17 CDK5R1 CDKN1A CDNF CDO1 CDX2 CDX4 CELA2A CELSR2 CEMIP CENATAC CEP170B CFAP100 CFAP107 CFAP161 CFAP206 CFAP251 CFAP263 CFAP276 CFAP300 CFAP43 CFAP45 CFAP52 CFAP53 CFAP57 CFAP68 CFAP70 CFAP92 CFAP95 CFAP96 CHAC1 CHMP4C CHN2 CHPT1 CHRM1 CHRNA1 CHRNG CIBAR2 CIMAP1A CIMAP1C CIMAP3 CIMIP1 CIMIP2B CIMIP2C CIMIP5 CIMIP6 CKAP2 CKM CLDN1 CLDN34 CLDN4 CLDN6 CLDN7 CLEC4E CLGN CLIC3 CMTM8 CNBD2 CNDP1 CNFN CNKSR3 CNNM3 COBLL1 COL12A1 COL14A1 COL27A1 COL9A2 COL9A3 COMT COQ8A CORIN CPM CPNE3 CPZ CRABP2 CRACR2A CRACR2B CREB3L4 CREBL2 CREM CRIP3 CRISP1 CRY2 CRYBA1 CRYBA4 CRYBG2 CTBS CTHRC1 CTSK CTSO CXCL8 CYFIP2 CYP11A1 CYP26C1 CYP27C1 CYP2A6 CYP2E1 CYP3A4 CYP3A5 CYP51A1 DAPK2 DAPL1 DAZL DBX2 DCAF5 DCBLD1 DCUN1D3 DDR1 DDX25 DEDD2 DEGS2 DENND2C DEPDC7 DES DGKA DHCR24 DHCR7 DHPS DHRS7C DIO1 DIPK1A DIPK1C DIRAS3 DIXDC1 DKK1 DLC1 DLEC1 DLK2 DLX2 DLX3 DLX4 DLX5 DLX6 DMRT2 DNAH10 DNAH12 DNAH5 DNAH9 DNAI1 DNAI2 DNAI3 DNAI4 DNAJB1 DNAJB2 DNAJC27 DNAL1 DND1 DOP1B DPP10 DPYSL3 DPYSL4 DRC10 DRC11 DRC2 DRC5 DSC3 DSG2 DSP DSTYK DTX1 DTX3 DUSP14 DUSP16 DUSP22 DUSP29 DUSP6 DVL1 DYDC1 DYNLL2 DYNLRB2 DYNLT5 EARS2 EBF2 EBF3 ECM2 EDA2R EDN1 EEF2K EFCAB5 EFCC1 EFHB EFHC1 EFHC2 EFNB3 EGFL6 EHBP1L1 EIF1 ELAPOR1 ELAPOR2 ELAVL3 ELAVL4 ELF3 ELMO2 ELOVL2 ELOVL7 EMILIN1 EMP2 EMX2 ENDOD1 ENDOU ENKUR ENO3 ENTPD2 ENTPD3 EPAS1 EPCAM EPGN EPN3 EPPK1 EPS8L2 EREG ERICH6 ERN1 ESM1 ESRP1 ESYT1 ESYT3 ETHE1 ETS2 ETV1 ETV2 ETV4 EVA1B EVL EVPL EVX1 EXOC3L2 EYA4 F2R F2RL1 F2RL2 F3 FAAH FAM110C FAM124A FAM163B FAM167A FAM169A FAM177B FAM221A FAM227A FAM228B FAM241A FAM3B FAM3D FAM43B FAM89A FANCL FBLN1 FBN2 FBXO15 FBXO33 FBXW10 FDFT1 FEZ1 FGD1 FGD3 FGF10 FGF20 FGF3 FGF8 FGFR1 FHIP1A FJX1 FLACC1 FLNB FN3K FNDC3A FOSL1 FOXC2 FOXD1 FOXE1 FOXG1 FOXI1 FOXI2 FOXJ1 FOXL2 FOXQ1 FOXR1 FPGT FREM1 FREM3 FRK FRMD3 FRRS1 FRY FSIP1 FST FSTL3 FTMT FUCA1 FUCA2 FUT1 FUT3 FUT6 G6PC1 G6PD GAB2 GABARAPL1 GABARAPL2 GAD1 GADD45A GAL3ST4 GALNT3 GALNT6 GANC GARNL3 GATA2 GATA3 GBA3 GBX2 GCM1 GCM2 GDF11 GDPD1 GDPD2 GFUS GGT1 GIP GJB2 GJB3 GJB7 GJC2 GLB1L2 GLI2 GLIPR2 GLO1 GLTP GLUL GM2A GMDS GNA14 GNA15 GNGT2 GPA33 GPM6B GPNMB GPR137C GPR146 GPR155 GPR156 GPR160 GPR4 GPRC5B GPRC6A GPX2 GPX8 GRAMD1C GRAMD2B GRHL1 GRHL3 GRHPR GRIP1 GSN GSTA4 GSTO1 GSTP1 GTF3A GTPBP2 GUCY2C HACD1 HAL HAPLN3 HAS1 HAS2 HBP1 HCRT HEATR4 HEPACAM2 HEPHL1 HERC6 HES5 HEXB HEY1 HEY2 HGF HHIPL1 HIGD1A HIVEP2 HMGCS1 HMX2 HOMER1 HOPX HOXA10 HOXA11 HOXA13 HOXA3 HOXA7 HOXA9 HOXB1 HOXB9 HOXC10 HOXC11 HOXC12 HOXC13 HOXC9 HOXD1 HOXD10 HOXD11 HOXD13 HOXD9 HPD HPGDS HSD11B1L HSPB1 HSPH1 HTR3A HTRA1 HYDIN ICA1 IDH1 IDI1 IDNK IER5L IFITM1 IFNLR1 IFT81 IGFBP2 IL10RB IL17RD IL17RE IL1B IL1RAP IL2RG ILDR1 IMPA2 INKA2 INPP5A INSIG1 IPMK IQCH IQUB IRF5 IRF6 IRF9 IRS4 IRX1 ITGA4 ITGB4 ITLN1 ITPKA JAG1 JUP KAZALD1 KCNA3 KCNA4 KCNE1 KCNE5 KCNH3 KCNJ15 KCNK1 KCNK2 KCNQ1 KCTD14 KCTD15 KDF1 KDM3A KDM6B KHNYN KIAA0319L KIAA1210 KIAA1217 KIF19 KIF26A KLF15 KLHDC8A KLHDC9 KLHL22 KLHL41 KLHL9 KREMEN1 KREMEN2 KRT12 KRT18 KRT20 KRT222 KRT7 KRT8 KRT80 L2HGDH LAD1 LAMB2 LAMB4 LDHB LDLR LENG9 LETM2 LFNG LGALS1 LGALS3 LGALS4 LGALSL LGMN LHFPL2 LHX1 LHX2 LHX8 LIF LIG4 LIM2 LIMCH1 LIPH LITAFD LMO1 LMO4 LMO7 LMOD1 LMTK1 LONRF1 LONRF3 LOX LPAR3 LPCAT4 LRAT LRGUK LRIG3 LRP4 LRRC17 LRRC24 LRRC34 LRRC69 LRRC73 LRRC8E LRRC9 LRRD1 LRRIQ3 LRRIQ4 LRRN1 LSM14B LSS LTB4R2 LTBP1 LY6G6C LYN LYPD2 LYSMD2 LZTS3 MAB21L1 MAB21L3 MAL MAL2 MAP1LC3B MAP2 MAP3K10 MAP3K14 MAP3K19 MAP3K8 MAP7 MAP7D2 MAPKBP1 MAPT MARCHF10 MARCHF8 MARK4 MARVELD3 MAST4 MASTL MATCAP2 MBP MDM2 MEGF6 MFAP2 MFGE8 MFSD6 MFSD6L MGST2 MGST3 MIB2 MICALL2 MID1IP1 MIDN MKNK2 MKRN1 MLF1 MMP1 MMP11 MMP19 MMP2 MMP8 MNS1 MOGAT1 MOK MORN1 MORN3 MOV10 MPV17L MRAS MRC2 MROH1 MSLN MSMO1 MST1R MSTN MSX1 MSX2 MTHFD2 MTHFD2L MTMR2 MTSS1 MTUS1 MUC1 MVB12B MVK MXD1 MYB MYBPC3 MYBPH MYH4 MYH8 MYL1 MYL11 MYL3 MYO3A MYOD1 MYOF MYOM2 MYOZ1 MYOZ2 MYT1 N4BP2L1 N4BP3 NAALAD2 NAALADL2 NAB1 NAGA NAPEPLD NARF NBEAL2 NDFIP1 NDRG2 NECTIN1 NECTIN4 NEFL NEFM NEK11 NEK5 NEK6 NEURL1 NEUROD1 NEUROD4 NEUROG1 NEXN NFKBIA NGF NGFR NHLH1 NIBAN2 NIPAL1 NIPAL2 NIPAL3 NIPAL4 NKX2-3 NKX2-5 NKX2-6 NMNAT2 NMRAL1 NOL4 NOTCH1 NOTUM NPDC1 NPM2 NPPB NR1I2 NR4A1 NRSN1 NSDHL NT5C3A NT5DC2 NT5M NTF3 NTRK2 NUAK2 NUPR1 NXPE2 NXPE4 OAF OC90 OCIAD2 OCLN OCM ODAD2 ODAD3 ODAD4 OLFML2B OPTC OPTN OSBPL2 OSR1 OSR2 OTOG OTOS OTX2 OVCH1 OXCT1 P2RY2 P3H2 PABIR3 PAK1 PAK6 PALM3 PALMD PANK1 PAQR4 PARP3 PAX1 PAX2 PAX9 PCDH20 PCDH7 PCGF5 PCK1 PCP4L1 PCSK1 PCSK9 PCYOX1 PDGFA PDGFB PDK3 PDLIM1 PDLIM2 PDLIM3 PDLIM5 PDLIM7 PDPK1 PEBP1 PEBP4 PELI2 PER2 PER3 PFKP PGAM2 PGAP6 PHACTR3 PHF13 PHLDA2 PHLDB3 PIDD1 PIK3AP1 PIK3IP1 PITPNC1 PITX1 PKP2 PKP3 PLCD1 PLCD3 PLEKHB2 PLEKHG5 PLEKHG7 PLK2 PLN PLP2 PLPPR1 PLPPR3 PLSCR1 PLSCR3 PLTP PLXNA1 PLXNB3 PMEPA1 PNP PNPLA1 POF1B POLK POU2F3 POU3F1 PPA1 PPL PPP1R17 PPP1R1C PPP1R36 PPP4R4 PPT1 PRDM12 PRICKLE1 PRICKLE2 PRICKLE3 PRICKLE4 PRKAG3 PRKAR1B PRKCH PRKG1 PRKG2 PROS1 PRPF40B PRPH PRPSAP1 PRR15 PRR5 PRR7 PRRG2 PRRX2 PRSS35 PRSS8 PSCA PTAFR PTGDS PTGS2 PTP4A1 PTPN14 PTPN18 PTPRH PTPRZ1 PYGB PYGM QPCT QSOX1 RAB19 RAB25 RAB27A RAB27B RAB32 RAB3D RAB40B RABAC1 RADX RAF1 RAI2 RAP1GAP RAP2B RAPGEF3 RAPGEF5 RARG RARRES1 RASAL1 RASAL2 RASEF RASGEF1A RASSF10 RASSF3 RBL2 RCAN1 RELCH RELT REPS2 RET RFLNB RGCC RGMB RGS11 RGS14 RHBDL1 RHBDL2 RHCG RHOB RHOU RHOV RHPN2 RIBC1 RIBC2 RIOK3 RIPK2 RIPK4 RIPPLY3 RMND5A RND1 RNF128 RNF14 RNF157 RNF166 RNF168 RNF169 RNF17 RNF212B RNF222 RNF24 RNF38 ROBO4 ROGDI ROPN1L RPE65 RPH3AL RSPH1 RSPH3 RSPH6A RSPO1 RSPO2 RTBDN RTN1 RTN2 RUFY3 RWDD3 S100A1 S100A11 S100Z SACK1A SACK1C SACK1E SACK1F SACK1G SACK1H SALL1 SALL4 SATB2 SAXO2 SAXO4 SBK1 SC5D SCD SCEL SCG5 SCIN SCNN1A SCNN1B SCNN1G SCUBE2 SDS SEMA3F SEMA4A SEMA6B SEPTIN12 SEPTIN6 SERINC2 SERPINE2 SERPINF1 SERPINI1 SERTAD4 SESN1 SESN2 SEZ6L2 SFMBT1 SFRP2 SGCG SGK3 SGMS2 SGPP2 SH2D4A SH2D6 SH3BGRL2 SH3GL2 SH3GLB2 SH3KBP1 SH3TC2 SHFL SIAE SIGIRR SIK1 SIK2 SIRT3 SIX1 SIX4 SKAP2 SLC12A3 SLC15A2 SLC16A12 SLC16A3 SLC18A1 SLC19A2 SLC19A3 SLC1A3 SLC22A2 SLC25A17 SLC25A19 SLC25A24 SLC25A29 SLC25A36 SLC25A47 SLC26A2 SLC26A4 SLC27A2 SLC29A3 SLC2A1 SLC2A11 SLC2A13 SLC2A2 SLC30A8 SLC35A3 SLC35C1 SLC37A1 SLC37A2 SLC37A4 SLC38A2 SLC38A8 SLC39A14 SLC41A3 SLC44A2 SLC49A4 SLC4A11 SLC4A9 SLC5A5 SLC60A2 SLC66A1 SLC67A2 SLC6A13 SLC7A2 SLC7A4 SLC9B2 SLCO4C1 SLITRK6 SMAD3 SMAGP SMIM22 SMOC1 SMPDL3A SMS SNAI2 SNAP25 SNCB SNORC SNX31 SOCS1 SOCS3 SOCS4 SOWAHA SOX11 SOX17 SOX3 SP7 SP8 SP9 SPA17 SPAG17 SPAG6 SPAM1 SPATA17 SPATA18 SPATA4 SPATS1 SPDEF SPDYC SPHK1 SPINK2 SPINT1 SPINT2 SPMIP10 SPMIP2 SPMIP7 SPMIP8 SPRY1 SPRY2 SPRY4 SPTLC3 SPTSSB SQLE SQOR SRL SRRT SSTR5 SSX2IP ST3GAL2 ST6GAL2 STAMBPL1 STARD10 STARD13 STARD5 STAT2 STC2 STIM1 STK33 STKLD1 STMN2 STMN3 STPG1 STX19 STXBP1 STYK1 SULF1 SULT6B1 SYCP2L SYN1 SYNJ1 SYNPO SYP SYPL2 SYT1 SYT15 SYT16 SYTL1 SYTL2 SYTL4 TACC1 TAMALIN TAPBP TASOR TBC1D1 TBC1D14 TBC1D24 TBC1D30 TBC1D32 TBX1 TBX6 TCAF1 TCIM TCP11L2 TEF TEKT1 TEKT2 TEKT3 TEKT4 TEKTL1 TESC TESK1 TEX26 TEX9 TFAP2A TFAP2C TFAP2E TGFBI THBS1 THBS4 TIFA TIMP3 TINAGL1 TINF2 TIRAP TJP3 TK2 TLCD2 TLCD3A TLCD4 TLDC2 TLL2 TLX1 TLX3 TM4SF1 TM4SF18 TMBIM1 TMC5 TMC7 TMCC1 TMCC2 TMCC3 TMEM119 TMEM130 TMEM178A TMEM184A TMEM238 TMEM255A TMEM268 TMEM38A TMEM38B TMEM44 TMEM45B TMEM52 TMEM63C TMOD4 TMPRSS13 TMPRSS2 TMPRSS4 TNC TNF TNFRSF12A TNFRSF21 TNFRSF6B TNIP1 TNIP2 TNN TNNC1 TNNC2 TNNI1 TNNI2 TNNT1 TNNT3 TNS4 TOB2 TOM1L1 TOR4A TP53 TP53INP1 TP53INP2 TP63 TP73 TPH1 TPM2 TPRG1 TPTE2 TRARG1 TRIL TRIM16 TRIM26 TRIM29 TRIM36 TRIM63 TRIM72 TRPA1 TRPM4 TRPV4 TRPV6 TRRAP TSLIG3B TSPAN1 TSPAN13 TSPAN15 TSPAN33 TTC22 TTC24 TTC34 TTC39A TTC7A TTLL10 TTYH1 TUBA8 TUBB2B TUBB3 TUT4 TWIST1 TWIST2 TWSG1 TXLNB TXNIP TXNRD1 UBB UBE2E2 UBE2U UBP1 UBR4 UBXN11 UCMA UCP2 ULK1 UPF3B UPK1A UPK1B UPK2 UPK3A UPP1 USP25 USP31 USP47 USP54 UTRN UTS2R VAV3 VCAN VGLL1 VGLL2 VHL VILL VSIG8 VSTM5 VTCN1 VWA3A VWA3B VWA5A VWDE WASF3 WDFY2 WDR49 WDR86 WDR88 WDR93 WEE2 WFDC2 WFS1 WHRN WIPI1 WNT10B WNT11 WNT5A WNT5B WNT6 WNT7B WNT8A XRRA1 YBX3 YPEL2 ZBTB16 ZBTB25 ZDHHC12 ZDHHC2 ZDHHC23 ZFAND2A ZFHX2 ZFYVE1 ZMYND12 ZNF385A ZNF469 ZNF512B ZNF534 ZNF750 ZP2 ZP4

Column: develop-153-205552-TableS4.xlsx-laevis_NF20_FG_enriched-Unnamed_15
Genes (674): AACS AADAC ABCA1 ABCA3 ABCC1 ABCC4 ABCC6 ABLIM1 ABR ACER2 ACKR3 ACOD1 ACSBG2 ACSF2 ACSL3 ADA ADAM28 ADAMTS18 ADORA2A ADRA2A AGR2 AIF1L AKAP12 ALAS1 ALAS2 ALOX5 ALOX5AP ALX1 ANGPTL2 ANO8 ANXA1 APBA1 APLN APOC1 APOH ARHGAP28 ARHGAP30 ARHGAP31 ARHGAP33 ARHGAP45 ARHGDIB ARHGEF28 ARHGEF38 ARID1B ARID4B ARK2C ARR3 ARSJ ASB1 ASB9 ASCL1 ASPHD2 ATG9B ATP2C2 ATP6V0E2 B3GALT5 B4GALNT1 B4GALT1 BARHL1 BAZ2B BCAM BCL2L12 BEST2 BHLHE22 BMI1 BMP3 BMPR1B C1GALT1 C1QA C1QTNF12 C3 C5AR1 C8A C8B CA8 CACNB2 CADM1 CADM4 CALCRL CAMSAP1 CAPN2 CAT CCDC85C CD44 CD53 CDA CDC42SE2 CDH1 CDH11 CDH2 CDH20 CDK5RAP1 CDKN1A CDR2L CEBPA CEBPB CEBPD CELF3 CFB CFD CFI CFP CHGA CHKB CHRD CHRM4 CHRNB2 CLDN3 CLDN5 CLIP2 CLMN CMKLR2 CNRIP1 CNTFR COL3A1 COL5A2 COL9A1 COLEC12 CORO1A CPD CPN1 CPXM2 CRACR2A CREB3L1 CREB3L4 CRISP1 CRISPLD2 CRX CRYBA2 CSF3 CSF3R CST7 CTBP2 CTBS CTSS CTSZ CTTNBP2 CXCL12 CXCR1 CXCR4 CYBA CYBB CYP26C1 CYP27C1 DAGLA DAPP1 DBH DBN1 DCHS1 DCK DDC DENND2A DHRS3 DICER1 DIS3L DKK1 DKK3 DLX2 DLX4 DLX6 DMBX1 DMRTA1 DMRTA2 DMXL2 DNAJC6 DNAJC9 DPP10 DPYSL3 DSC3 DST DSTN DUSP6 DUSP8 EBF2 ECEL1 EEPD1 EGFL7 EGFLAM ELAVL3 ELK3 ELL3 ELMO2 ELOVL4 EMILIN2 ENC1 ENPP2 ENTPD3 EOMES EPHA4 EPHA7 EPHB3 EPX ERGIC1 ERN2 ERP29 EYA1 EYA2 EZR FAM110B FAM163B FAM20C FAM53A FBN3 FCHO1 FEZF1 FEZF2 FGD3 FGF3 FGF8 FGFR3 FGFRL1 FGR FLI1 FLRT3 FLT1 FLVCR1 FMNL1 FNIP2 FOXA2 FOXC2 FOXD1 FOXD2 FOXE1 FOXE3 FOXG1 FOXI2 FOXL2 FOXO1 FOXP4 FOXQ1 FREM1 FRZB FST FUT2 FZD4 FZD5 FZD7 FZD8 G6PD GALNT16 GALNT3 GALNT5 GALNT6 GALNT7 GAREM1 GARNL3 GAS7 GASK1B GATA3 GATA4 GBX2 GCNT1 GDF6 GDI1 GDPD5 GFI1 GFRA3 GJB2 GLDC GLIPR2 GMFG GNAZ GNGT2 GP1BB GPBAR1 GPI GPM6A GPR4 GPRC5A GPSM3 GRB7 GRTP1 GSC GSS GTF2IRD1 H6PD HAND2 HAO2 HAPLN3 HAVCR1 HDAC7 HEG1 HES5 HESX1 HHEX HHIP HKDC1 HOXB1 HSD3B7 HVCN1 ID4 IGFBPL1 IHH IKZF1 IL1B IL6R ILDR2 INSM1 IQSEC3 IRF1 IRX1 IRX2 IRX3 IRX4 ISL1 ITGB2 JAG1 JMY KANK1 KANK2 KCNE1 KCP KCTD12 KDELR2 KDR KHNYN KIAA1210 KIRREL2 KLF17 KNG1 KRT19 LCP1 LCP2 LDHA LETM2 LFNG LGALS4 LGALS9C LHFPL2 LHX2 LHX5 LHX9 LIMD2 LIX1L LMX1B LONRF1 LPAR2 LPCAT2 LRCH2 LRIG1 LRP2 LRRN1 LSP1 LYG2 MAB21L1 MAB21L2 MACF1 MACIR MACO1 MAGI1 MANEAL MAOB MAP1LC3B MAPKAPK3 MAPRE2 MASP2 MCC ME2 MEDAG MEF2C MEIS1 MEIS2 MEIS3 MGAT3 MICAL2 MLLT6 MMD MMP1 MMP13 MMP28 MMP7 MMP8 MMP9 MN1 MPO MPPED2 MPRIP MSI1 MTCL1 MXD1 MYCN MYLIP MYO10 MYO1A MYT1 N4BP3 NANS NCAM1 NCF1 NCF2 NCF4 NCKAP5L NCMAP NDRG1 NDRG3 NECTIN1 NES NETO2 NEUROD4 NFATC1 NFE2L3 NHERF2 NINJ1 NKX2-1 NKX2-2 NKX2-3 NKX2-5 NKX2-6 NKX2-8 NKX3-1 NLK NOS3 NOVA1 NOXO1 NPNT NR1I2 NR2F2 NR4A2 NSMF NT5C2 NTN5 OLFML2A OLIG2 ONECUT1 ONECUT2 OSGIN2 OTX1 OTX2 PACSIN3 PAK3 PALD1 PALLD PALMD PAPSS2 PAX1 PAX6 PAX8 PBX1 PCDH10 PCDH8 PDE7A PDGFA PDGFD PDX1 PDZK1IP1 PGBD5 PHACTR1 PHACTR3 PHETA1 PHOX2A PIGQ PIK3R5 PITX1 PITX2 PITX3 PKDCC PKIG PKN1 PKNOX2 PLCG1 PLCG2 PLEK PLEKHA4 PLEKHA7 PLEKHG1 PMP22 POMC POU3F1 PPP1R9B PRAM1 PRCP PRDM1 PRDM14 PRDX6 PRKDC PRR12 PTGDS PTH1R PTHLH PTPN6 PTPRC PTPRN2 QPCT RAB11B RAB20 RAB30 RAB3A RAP1GAP RASA3 RASAL2 RASGEF1A RASSF10 RASSF5 RASSF7 RAX RBP1 RDH10 RFX6 RGCC RGS1 RHOG RHPN2 RILPL1 RIPPLY3 RNF125 RORC RPS6KA6 RUNX1 RUNX3 S1PR5 SACK1A SALL2 SAMSN1 SATB1 SCUBE1 SCUBE2 SEL1L3 SELENOM SEMA3A SEMA3F SEMA6C SEPTIN6 SEPTIN8 SERPINF2 SFRP1 SFRP2 SFRP5 SH2D3C SH3BGRL SH3BGRL2 SH3D19 SH3GLB2 SH3RF1 SHFL SHH SHISA2 SHROOM3 SIPA1 SIX1 SIX3 SIX6 SKIDA1 SKIL SLAIN1 SLC27A3 SLC28A3 SLC2A1 SLC2A3 SLC34A2 SLC35A1 SLC43A2 SLC4A8 SLC5A1 SLC5A8 SLC6A14 SLC6A3 SLC6A8 SLC75A1 SLC7A8 SLK SMAGP SMOX SMTNL2 SNCG SNED1 SNN SOCS3 SOWAHC SOX1 SOX11 SOX2 SOX3 SOX4 SPATS2 SPDEF SPECC1 SPIB SPO11 SPRY2 SPSB4 SPTBN1 SSBP4 SST ST3GAL2 ST8SIA1 ST8SIA4 STK4 STX11 SULF2 SVOP SYNE3 TAC1 TACC1 TAGLN2 TAL1 TAOK3 TBX1 TBX20 TC2N TCF21 TCF7L1 TDRP TEC TEK TENT5A TET3 TF TFPI2 TGFB1 TGFB2 TH TIMP2 TINAGL1 TIPARP TK1 TKT TLR5 TLX1 TLX3 TMEM119 TMEM145 TMEM158 TMEM221 TMEM269 TMEM63B TMPRSS2 TNFRSF1A TOR4A TOX2 TP53I11 TPRG1 TPST1 TRAF4 TRIM16 TRPM6 TSPAN1 TSPAN4 TTC21B TTLL7 TUBA1B TUBB2B TXNDC5 UBASH3B UGGT2 UNC119 UNC13D USP54 UTS2R VAV1 VAV2 VAX1 VAX2 VCAN VEGFA VIM VSX1 WBP2NL WIPF1 WNT8B WNT9B XPR1 ZBTB46 ZC3H12C ZC4H2 ZFHX4 ZFTA ZIC1 ZIC2 ZIC5 ZNF219 ZNF385A ZNF521 ZNF608 ZNF710

Column: develop-153-205552-TableS4.xlsx-laevis_NF20_HG_enriched-Unnamed_13
Genes (419): A1CF ABLIM3 ABO ACAA2 ACER3 ACSM3 ACTC1 ADAM9 ADAMTS10 ADAMTS12 ADAMTS7 ADAMTSL5 ADCY9 ADHFE1 ADRB2 AGTPBP1 AIFM3 AKR1D1 AKR7A2 ALDH5A1 ANGPT4 ANO1 ANO9 ANPEP AOX1 APCDD1 APOBEC2 AREG ARHGAP22 ARHGAP42 ARHGEF26 ARHGEF37 ARL6IP1 ARRDC2 ATP13A5 ATP6AP1 ATP6V0A4 ATP6V0D2 ATP6V1C2 ATP6V1G3 AXIN2 AZIN2 B4GALNT1 B4GALT2 BACE2 BCAR3 BLVRA BTC BTG2 C1QL4 C22orf15 CA12 CA2 CA4 CAB39L CAP2 CAPN9 CAPS2 CAST CAV1 CAVIN1 CCNG2 CCNI CDC42EP2 CDH15 CDX1 CDX2 CDX4 CHMP7 CHRNA5 CKM CKMT1B CLEC4E CLIP1 CLMP COL14A1 CPE CRHR1 CRTAP CRYM CSTPP1 CTBS CTDSP2 CUL5 CXCL8 CYBRD1 CYP11A1 CYP26A1 CYTH2 DAB1 DAG1 DDIT4 DDX4 DEPDC7 DEPTOR DGAT1 DHX35 DKK2 DOK6 E4F1 EFNA3 ELF1 EMID1 EMX2 ENPP3 ENTPD2 EPS8L3 ESRRG EVL EVX1 EXOC3L2 EXTL2 F3 FAM107B FAM222A FAM241A FARP2 FDXR FERMT1 FERMT2 FGF10 FKBP10 FKBP7 FLT3LG FOXB1 FOXF1 FOXI1 FRMD4B FSTL3 FTH1 FUT9 FZD1 FZD10 GABARAPL1 GALNT14 GAMT GAS1 GATM GCNT2 GDF3 GFI1B GGACT GJB2 GK GPC5 GPRC5B GREM1 GRHL2 HAL HAND1 HEPACAM2 HES5 HES6 HES7 HMX2 HOXA10 HOXA11 HOXA3 HOXA5 HOXA7 HOXA9 HOXB4 HOXB5 HOXB6 HOXB7 HOXB9 HOXC10 HOXC12 HOXC5 HOXC6 HOXC8 HOXC9 HOXD10 HOXD11 HOXD3 HOXD4 HOXD8 HOXD9 HS3ST3A1 HYAL4 IDO1 INPP5A INSRR IQGAP2 IRF5 IRF6 ISM1 ITGA4 ITGB4 KALRN KCNA4 KCNAB3 KCNJ13 KCNJ15 KCNJ16 KCNK6 KITLG KLB KREMEN2 KRT12 KRT18 KRT20 LGI4 LITAFD LMO4 LOXL1 LPAR1 LRP4 LRP5 LRRK1 LRRN3 LTB4R2 LTBP1 LUM LYPD6B MAFB MAL2 MAPKBP1 MARCHF8 MARCHF9 MAST3 MAT2A MATN4 MDK MEOX2 MET MFAP2 MFGE8 MKNK2 MLLT3 MMP11 MPZL2 MPZL3 MRC2 MSGN1 MSX1 MTCL2 MYB MYF5 MYLK MYO1C MYOD1 NAALAD2 NAALADL1 NAT8 NCCRP1 NDP NDRG4 NGF NOCT NOTUM NPDC1 NPHP3 NPR2 NR5A2 NRARP NT5C3A NT5E NTN5 NUDT4 OSR1 OSR2 P2RY11 P3H4 PADI4 PALMD PAQR9 PAX3 PCDH20 PCDH8 PCED1A PCK2 PCOLCE PCSK6 PDGFRL PDLIM4 PDLIM5 PFKFB1 PGP PHKB PI4K2A PLCD3 PLEKHG5 PLEKHN1 PLOD2 PLXNB1 PNKD POU2AF2 POU2F3 PPARA PPP1R16B PRAG1 PRICKLE3 PRKCH PRNP PROM1 PRSS35 PTGS2 PTPRO QDPR RAB11FIP5 RAB32 RAPH1 RARA RASL11B RBM20 RCAN1 RFK RFLNB RGS11 RHOV RIPK4 RND1 RND3 RNF128 RNF152 RNF157 RNF43 ROBO3 RSPO2 SACK1C SACK1D SALL3 SATB2 SDHB SDS SEPTIN7 SEZ6L SGK2 SH3BGRL SLC16A3 SLC20A1 SLC25A30 SLC26A4 SLC2A2 SLC37A4 SLC39A5 SLC40A1 SLC46A3 SLC4A9 SLC66A1 SLC7A2 SLC7A5 SMTNL2 SMYD1 SNAI2 SNAP25 SOD3 SORBS1 SOSTDC1 SOWAHB SOX17 SP5 SP8 SP9 SPARC SQOR ST3GAL2 STEAP1 STK40 STXBP1 TBX4 TBX6 TBXT TCF7 TDRD7 TESK1 TFAP2E TFCP2L1 THBS1 TIFA TIMP3 TIPE3 TMC5 TMEM119 TMEM184A TMEM79 TMPRSS12 TNFAIP8 TNFRSF10B TNFRSF19 TNN TOM1L1 TRIM67 TRPV2 TRPV4 TSHZ1 TSPAN10 TSPAN18 TSPAN7 TSPEAR TTC34 TTYH2 TWSG1 TXNIP UBP1 UCMA UGDH UNC93A USP32 VASN VDAC1 VIPR1 VWA2 WDR86 WFDC2 WNK1 WNT10A WNT4 WNT5A WNT5B WNT8A WNT9A XDH XPO4 ZBTB24 ZFP36L2 ZIC3 ZNF703

Column: develop-153-205552-TableS6.xlsx-Trott_2020RFX6_LOFdownreg_genes-Unnamed_1
Genes (157): A1CF ABCA6 ACSM1 ACTRT2 ADARB2 AGAP4 AMBP AMH AMPH AQP10 ARHGAP22 ARID3C ATOH1 BCHE C1QL3 C5 CARMIL3 CBFA2T3 CCDC154 CCDC177 CCDC198 CD300A CDH10 CDH7 CDHR3 CELF3 CFAP100 CFAP107 CFAP61 CHRM1 CIMIP2B CLEC18A CLEC2L CLGN CPM CR1 DPEP1 DPY19L2 DPYSL4 DYNLT5 EDIL3 EFCAB12 ELAVL4 EPHB6 FAM110C FAM81B GAD2 GAL3ST4 GCK GIPR GOLGA6L9 GPBAR1 GPR142 GRIP2 GSDMB GSTM1 HABP2 HEPACAM2 HFE HHEX HLA-B HMGCS2 HNF4G HSD11B2 IFITM2 IGFBP1 IGSF21 IL11RA INSM1 KCNB2 KCNJ3 KEL KIAA1549L KLK12 KRT79 LASP1NB LRATD1 LRRC55 LRRC7 LRRN3 LTBP3 LY6G6C LZTS1 MAP3K8 MAPK15 MLXIPL MYO1G NCAM1 NETO1 NEURL1 NEUROG3 NFASC NPY1R NPY5R NR2F1 NRAP NRG3 NSG2 NWD2 OLFML2B ONECUT1 ONECUT2 PAQR5 PAX4 PDX1 PGA3 PIK3AP1 PKD2L1 PLAT PLK5 POU2AF3 PRDM16 PRORP PROX1 PRR15L PTGDR2 RAB3C RALYL RAP1GAP2 RBFOX1 RGS9 ROBO3 RTN4RL1 SCNN1D SEMA6C SERPINA1 SERPINF2 SEZ6L SGIP1 SLC26A3 SLC47A1 SLC4A4 SNX32 SOX6 SOX9 SPIB SPTBN5 SSTR5 STAT4 TLE2 TLE6 TM4SF4 TMEM151B TMEM171 TMEM74B TRIM29 TRPC3 TSHZ2 TSNAXIP1 TTC21A TTYH1 TUBB3 VWA5B2 ZDHHC11B ZNF132 ZNF474 ZNF491

Column: develop-153-205552-TableS7.xlsx-Human_Embryo_scRNA_gene_lists-Unnamed_1
Genes (563): A1CF ABCA7 ABCB1 ABCG2 ABHD12 ABLIM1 ABTB1 ACADL ACOX2 ADAM28 ADAMTS18 ADAMTS6 ADCY5 ADGRE5 ADGRG1 ADGRG6 ADH1B ADM AFP AGPAT2 AHNAK AKAP12 AKR1D1 ALDH1A1 ALDH2 AMBN AMBP AMHR2 AMOT ANXA3 AOX1 AP1S1 APCDD1 APOB APOBEC3C ARG1 ARHGAP18 ARHGAP24 ARHGEF15 ARHGEF28 ARID5B ARMC3 ARSL ART5 ASGR2 ASRGL1 ATF7IP2 AXIN2 B3GALT1 B4GALT6 BACE2 BAIAP2L1 BAMBI BBS12 BCL2L1 BICD1 BMPER BST2 C12orf75 C3orf52 C5 CA12 CA14 CA4 CALB1 CAMK2N1 CAPN9 CAPRIN2 CAST CAV2 CAVIN3 CCDC160 CCKBR CD44 CD74 CD8B CD9 CDC42EP3 CDH17 CDH6 CDH7 CDX1 CDX2 CDX4 CFAP91 CFTR CGNL1 CHD1L CHST8 CIMAP3 CLDN18 CLIC5 CLU CNBD1 CNTNAP4 COBLL1 COL12A1 COL18A1 COL5A2 COLEC12 COTL1 COXFA4L3 CPA6 CPE CPM CPN1 CPNE8 CREB3L2 CRYM CRYZ CSPP1 CST1 CTSC CTSL CXCL12 CXCR4 CXXC1 CYP26A1 CYP4X1 CYTL1 DCDC2 DCPH1 DECR1 DENND2C DEPDC7 DGKB DHRS3 DIO1 DKK1 DLG1 DLK1 DMTN DNAH7 DOK4 DPEP1 DRC1 DSC3 DUSP6 DUSP9 DYNC1I1 DZIP1L ECRG4 EDIL3 EFNA5 ELF3 ELK3 EMP2 ENC1 ENO3 ENTPD4 EOGT EPHA4 EPSTI1 ERP27 ERRFI1 ETFB ETHE1 ETS2 ETV4 ETV5 EXOC6 EYA1 EYA2 F3 FABP7 FAM162B FAM184A FAM3B FBLN2 FBN2 FCGR2A FGA FGB FGF10 FGF17 FGF19 FGF3 FGF8 FGF9 FGFR2 FGG FLRT2 FMN1 FNDC3A FOLH1 FOXA1 FOXB1 FOXC1 FOXE1 FOXJ1 FOXP1 FRMD4A FRMD4B FRZB FST FXYD5 FZD10 GABRA2 GABRA4 GABRB1 GAD1 GALNT10 GALNT7 GATA3 GATA4 GATA5 GCA GDNF GFOD2 GFRA2 GGT1 GLRX GMPR GNG12 GNG2 GOLIM4 GPT2 GRB14 GRB7 GREB1 GREM2 GRIK2 GUCY1A2 GULP1 HABP2 HAPLN1 HERC5 HES7 HEY1 HHEX HLA-DRB1 HOXA1 HOXA10 HOXA13 HOXA3 HOXA4 HOXA5 HOXA6 HOXA7 HOXA9 HOXB1 HOXB3 HOXB4 HOXB5 HOXB6 HOXB7 HOXB8 HOXB9 HOXC10 HOXC4 HOXC6 HOXC8 HOXC9 HOXD3 HOXD4 HOXD9 HPX HS3ST3B1 HSD17B7 IFI16 IGFBP1 IGFBP4 IGFBP5 IGFBP6 IGSF1 IL1RAP IRX2 IRX3 ISL1 ISLR ISX ITIH2 ITIH5 ITPRID2 JAG1 KCNE5 KCNJ13 KCNN2 KITLG KLF12 KLHL4 KRT4 KRT7 KYNU L1TD1 LAMA1 LAMC1 LAMC2 LBH LCN15 LCP1 LEF1 LGALS2 LGALS3 LGALS8 LIFR LIMA1 LIMCH1 LIMS1 LIN9 LIX1 LOXL2 LRP2 LRRC4C LYPD1 LYPD6B MAF MAML3 MASP1 MCC MCOLN3 MCUR1 MGLL MGST2 MITF MLLT3 MME MMP16 MN1 MPZL1 MSN MSX2 MT1E MT1F MT1G MT1X MTIF3 MTSS1 MYL3 MYOF NAALAD2 NAV1 NDRG2 NEDD4L NFE2L2 NIBAN1 NKD1 NKX2-3 NKX2-5 NKX2-8 NKX3-1 NPNT NPW NPY NPY1R NR2F1 NR4A2 NTM NUDT16 NUDT16L1 OCA2 OLFML3 ONECUT1 ONECUT2 PAH PALLD PAPSS2 PARM1 PAX1 PAX2 PAX3 PAX9 PBX3 PCDH10 PCDH11X PCDH9 PCSK2 PCSK5 PDCD4 PDE11A PDE4B PDGFA PDGFRA PDZRN4 PGBD5 PGCKA1 PHLDA1 PHLDB2 PHLPP1 PIEZO2 PIP5K1B PLA2G12B PLAAT3 PLAC9 PLAGL1 PLBD1 PLCB1 PLG PLK2 PLSCR1 PLTP PPFIBP2 PPIL6 PPP1R14C PPP1R15A PPP1R17 PRCP PRICKLE1 PRKAB2 PRKCH PROC PROCR PROX1 PRR15 PRRG1 PRRX1 PRSS2 PRSS35 PSTPIP1 PTK2B PTK7 PTPN13 PTPRT PTPRZ1 RAB30 RAPGEF5 RARG RASGRP1 RASL11B RBMS3 RELN RFX2 RFX6 RGS4 RGS5 RIOK1 RIPPLY3 RNF43 ROBO2 RPRM RSPO3 S100A14 S100A16 S100A4 S100A6 SAT1 SATB2 SCAPER SCMH1 SDC2 SDK2 SELENBP1 SEMA3A SEMA3C SEMA6D SERINC5 SERPINA1 SERPINA4 SERPINB6 SERPINB9 SERPINF1 SFN SFRP1 SFRP5 SGIP1 SH3KBP1 SH3PXD2A SHISA2 SIM1 SIX1 SIX2 SKAP1 SKAP2 SLC10A4 SLC12A2 SLC19A3 SLC20A1 SLC36A1 SLC39A2 SLC40A1 SLC44A3 SLC4A4 SLC7A7 SLC7A8 SLC8A1 SLIT3 SMAGP SNAP25 SNCAIP SORBS2 SOX17 SOX2 SP5 SPAG1 SPART SPINK1 SPON1 SPON2 SPRY4 SPTLC3 SPTSSA SPTSSB SSBP2 ST6GAL2 STAT1 STOM STRA6 SULT1C4 SYT1 SYTL4 SYTL5 TAGLN2 TBX1 TBX2 TBX20 TBX3 TBXT TCIM TDP2 TENT5A TF TFF3 TGFA TGFBI TIAM1 TIMP1 TLCD4 TLE2 TM4SF18 TMBIM1 TMC5 TMEM131L TMEM132C TMEM144 TMEM150C TMEM52B TNNT1 TNS3 TOR1AIP2 TPD52L1 TPST1 TRIM17 TRIM2 TRIM24 TRPA1 TRPC3 TRPM2 TSHZ2 TSPAN18 TSPAN2 TSPAN8 TTC29 TTC6 TUBA4A TUNAR UAP1 UGT8 UNC13C UNC5B UNC5D URAD VAT1 VEGFA VGF WLS WNT11 WNT3A WNT5A WNT5B ZBTB16 ZBTB20 ZFHX4 ZNF703
